Paper: PMC7982650 (part 45 of 45)
Source: Rummagene, which extracts columns of genes from supplementary tables. Genes are given as human symbols even where the study used another organism, and not in the table's order.

Column: Data_Sheet_2.xlsx-Table_S8-Unnamed_16
Caption: (Ishigaki et al., 2020). The details of the two GWAS data are provided in **Supplementary Table 1**  Click here for additional data file
Genes (1961): A2M, A2ML1, AAMDC, ABCA6, ABCA9, ABCB5, ABCC1, ABCC9, ABCD3, ABCD4, ABCG1, ABHD17B, ABHD6, ABI2, ABITRAM, ABL1, ACACB, ACAT1, ACKR2, ACKR3, ACKR5, ACLY, ACP2, ACP5, ACSL3, ACSM2B, ACSM3, ACTN1, ACTR2, ADAM10, ADAM12, ADAM15, ADAM17, ADAMTS1, ADAMTS12, ADAMTS4, ADAMTS5, ADAMTS7, ADAR, ADCY4, ADD3, ADGRA2, ADGRF5, ADGRG6, ADGRL2, ADGRL4, ADM, ADNP, ADNP2, ADORA2B, ADSS2, AEBP1, AFAP1, AFAP1L1, AFDN, AFF4, AGBL3, AGER, AGFG2, AGO3, AGRN, AHCYL1, AHR, AIPL1, AK1, AK3, AKAP12, AKAP19, AKR1E2, AKT3, ALDH1A1, ALDH1L2, ALDH4A1, ALDH6A1, ALDH9A1, ALKBH1, ALPK3, ALPL, ALS2, AMDHD1, AMHR2, AMIGO1, AMIGO2, AMOTL1, AMY2B, AMZ1, ANAPC11, ANGPT2, ANGPTL4, ANKIB1, ANKRD13C, ANKRD26, ANKRD45, ANKRD50, ANKRD55, ANKS1A, ANO5, ANO6, ANO7, ANPEP, ANXA2, AOC3, AP1B1, AP2A2, AP2B1, AP2M1, AP2S1, APBB2, APC, APLNR, APOA2, APOC3, APOL1, APP, ARFGEF3, ARGLU1, ARHGAP21, ARHGAP23, ARHGAP28, ARHGAP29, ARHGAP31, ARHGEF12, ARHGEF15, ARHGEF17, ARHGEF7, ARL13B, ARL15, ARL2, ARL3, ARL4A, ARL4D, ARL8B, ARMC7, ARNT, ARPC1A, ARRB1, ARRDC3, ARRDC4, ARSB, ARSG, ART4, ASAH1, ASAP1, ASAP2, ASCL2, ASH2L, ASIC4, ASL, ASPA, ASPDH, ASPH, ASXL1, ATE1, ATL2, ATL3, ATMIN, ATN1, ATOX1, ATP11A, ATP2A2, ATP2B4, ATP5F1E, ATP5ME, ATP5MJ, ATP5MK, ATP5PD, ATP7B, ATP8B1, ATRN, ATRNL1, ATXN2, B3GLCT, B4GALT1, B4GALT5, B4GALT6, B4GAT1, BAALC, BACE2, BAG6, BAHCC1, BAHD1, BAIAP3, BASP1, BAX, BBS5, BBS7, BCAR1, BCHE, BCKDHA, BCL6B, BCR, BEND7, BICD1, BIRC5, BIRC6, BIVM, BLCAP, BLTP1, BMP1, BMP2, BMP2K, BMP6, BMPER, BMPR2, BNIP2, BNIP3L, BNIPL, BPNT2, BRI3, BRINP1, BRPF3, BRWD1, BSG, BST2, BTBD2, BTBD3, BTBD7, BTNL8, BTNL9, C11orf96, C14orf132, C16orf95, C1QTNF1, C1QTNF6, C1orf21, C1orf54, C2CD2, C2CD4B, C2orf69, C3orf62, C5AR2, C5orf24, C7, C8G, CA13, CABLES1, CALCRL, CALD1, CALM1, CALR, CALU, CAMK2B, CAMKK2, CAND2, CANT1, CANX, CAPNS1, CAPZA2, CARD6, CARHSP1, CARM1, CASD1, CASKIN2, CASP7, CAV1, CAVIN1, CAVIN2, CBX2, CBX4, CCDC50, CCDC62, CCDC68, CCDC71L, CCDC80, CCDC85B, CCL14, CCL15, CCL23, CCN2, CCND1, CCNG1, CCNG2, CCNJ, CCNL1, CCNY, CCNYL1, CCZ1, CD109, CD14, CD151, CD163L1, CD200R1, CD22, CD276, CD300LG, CD36, CD4, CD46, CD59, CD63, CD81, CD82, CD93, CDC42, CDC42BPA, CDC42BPB, CDC42EP1, CDC42EP2, CDC42EP4, CDC50A, CDH11, CDH13, CDH5, CDK17, CDK2AP1, CDKL1, CDKL3, CDR2L, CDS2, CDYL2, CEACAM1, CEACAM19, CELF4, CEMIP2, CEP170, CEP41, CERT1, CETP, CFAP20, CFAP251, CFAP46, CFAP74, CFDP1, CFI, CFL2, CFLAR, CHD4, CHD7, CHID1, CHP1, CHST15, CHST3, CHSY1, CHSY3, CIART, CIMAP1D, CIPC, CISD1, CKAP4, CLASP1, CLCN2, CLDN5, CLEC11A, CLEC14A, CLEC1B, CLEC2B, CLEC4G, CLEC4M, CLIC4, CLN5, CLOCK, CLTA, CLTC, CMAS, CMTM3, CMTM8, CNDP2, CNKSR3, CNN3, CNOT6, CNRIP1, CNTLN, CNTNAP3, CNTNAP3B, COL11A2, COL18A1, COL1A2, COL21A1, COL4A1, COL4A2, COL5A1, COL5A2, COL6A1, COL6A2, COLEC11, COPG1, COPG2, COPS9, COQ2, COTL1, COX16, COX5B, COX6C, COX7A1, COXFA4, CPA4, CPD, CPEB2, CPLANE1, CPNE2, CPNE8, CPT1C, CPXM1, CR1L, CRACR2B, CRELD1, CRHBP, CRIM1, CRIP2, CRISPLD1, CRK, CRTAP, CRYL1, CSE1L, CSF1, CSNK1A1, CSNK1A1L, CSNK1E, CSNK2A2, CSTB, CTBP2, CTNNA1, CTNNAL1, CTNNB1, CTNND1, CTSA, CTSB, CTSD, CTSF, CTSL, CTTN, CTTNBP2, CTTNBP2NL, CUEDC1, CXADR, CXCL16, CXCL2, CYB5R3, CYP26B1, CYP3A7, CYRIA, CYYR1, DAAM1, DAB2, DAB2IP, DACH1, DACT1, DAPK1, DARS2, DBN1, DCHS1, DCLK2, DCUN1D2, DCUN1D4, DDAH1, DDB1, DDI2, DDO, DDR2, DDX17, DDX51, DENND2A, DENND2C, DENND4C, DEPP1, DESI2, DGKE, DGKG, DGKH, DGKZ, DHCR24, DHFR, DHX32, DHX40, DIP2C, DIS3, DISP2, DIXDC1, DKKL1, DLC1, DLGAP1, DLL1, DLL4, DMWD, DNAAF11, DNAJC10, DNAJC13, DNAJC15, DNAJC16, DNASE1L3, DOCK1, DOCK4, DOCK6, DPAGT1, DPM2, DPP4, DPP8, DPY19L1, DPY19L3, DPY19L4, DPYSL2, DSTN, DTX3L, DTX4, DUSP15, DUSP5, DUSP6, DUSP7, DVL3, DYNC1I2, DYNC1LI2, DYNLL1, DYNLRB1, ECE1, ECM1, ECPAS, EDN1, EDNRB, EDRF1, EEIG1, EFCAB12, EFEMP2, EFNA1, EFNB2, EFR3B, EGFL7, EGFLAM, EGLN3, EGR1, EHBP1, EHD3, EI24, EIF2AK2, EIF3B, EIF3J, EIF4EBP1, EIF4G2, EIF4G3, ELFN1, ELK3, ELOB, EMCN, EMID1, EMILIN1, EML1, EML3, ENAH, ENC1, ENDOD1, ENG, EOGT, EPAS1, EPB41L2, EPB41L4A, EPHA2, EPHB4, EPN1, EPOR, EPS15, EPSTI1, ERAP1, ERCC6, ERG, ERGIC1, ERICH1, ERLIN1, ERV3-1, ESAM, ESR1, ETS1, ETS2, ETV6, EVA1B, EXD2, EXOC1, EXOC3L1, EXOC5, EXOC6, EXT2, EXTL2, F2R, F2RL2, FABP4, FABP5, FAM107B, FAM110B, FAM110D, FAM114A1, FAM117B, FAM124A, FAM13A, FAM167B, FAM171A1, FAM171A2, FAM174B, FAM193B, FAM20A, FAM222B, FAM228A, FAM229A, FAM229B, FAM241A, FAM43A, FAM53B, FANCM, FARP1, FAT4, FAXDC2, FBLN1, FBXL19, FBXL7, FBXO5, FCGR2B, FCGRT, FCHO2, FCHSD2, FCN2, FCN3, FCRLB, FER, FERMT2, FEZ1, FEZ2, FFAR2, FGD5, FGF11, FGF12, FGF23, FGFR1, FHIP2A, FHIT, FHOD1, FILIP1, FJX1, FKBP10, FKBP1A, FKBP2, FKBP9, FKTN, FLACC1, FLNB, FLOT1, FLT1, FLT4, FMNL2, FNBP1L, FNDC3B, FNDC4, FOCAD, FOLH1, FOSL1, FOXC1, FOXJ2, FOXJ3, FOXO1, FOXP1, FRMD4A, FRMD4B, FRMD8, FRYL, FSCN1, FSTL1, FUS, FUT1, FXYD6, FZD4, FZD8, GAA, GALK2, GALNT1, GALNT14, GALNT15, GANAB, GAPDHS, GARRE1, GAS1, GAS2L1, GASK1B, GATA2, GATA4, GATAD2A, GBF1, GBP4, GBP7, GCOM1, GDF15, GDPD1, GDPD5, GHR, GIMAP8, GINM1, GIPC3, GIT1, GJC1, GLMP, GLS, GMFG, GNA11, GNAI1, GNAQ, GNAS, GNB1, GNB4, GNG11, GNG12, GNS, GOLGA2, GOLGA6L9, GP6, GPAM, GPM6A, GPR107, GPR137C, GPR180, GPR4, GPX1, GPX3, GPX4, GRAP, GRAPL, GRB10, GRHL1, GRN, GRPEL2, GSK3A, GSTO1, GTF2H2C, GTF2I, GTPBP2, GYPC, H1-10, H2AJ, HACD3, HDAC7, HDLBP, HEATR5A, HEATR5B, HEBP1, HECW2, HELZ, HELZ2, HEMK2, HERC1, HERC4, HES1, HEXB, HFM1, HHEX, HIBCH, HIC1, HID1, HIF1A, HILPDA, HINFP, HIP1, HIPK2, HLA-E, HLX, HMBOX1, HMCN1, HMG20A, HNRNPA3, HNRNPH1, HOMER3, HOOK3, HOXA3, HOXA5, HOXB3, HOXB5, HPCAL1, HPSE, HRCT1, HS2ST1, HS3ST3A1, HS3ST3B1, HSD17B12, HSD17B14, HSDL2, HSP90B1, HSPA12B, HSPA1A, HSPA5, HSPB1, HSPB8, HSPG2, HSPH1, HTR2B, HTRA1, HTT, HYAL2, HYCC2, HYOU1, ICA1, ICAM2, ICAM4, ID1, ID3, IDE, IFFO1, IFI27, IFI27L1, IFI44L, IFI6, IFIT1, IFIT3, IFITM10, IFITM3, IFRD1, IFT56, IGF1R, IGF2BP2, IGFBP1, IGFBP3, IGFBP4, IGFBP7, IGLON5, IKBIP, IL1R1, IL33, IL6ST, INAFM2, INMT, INO80D, INPP1, INPP5A, INPP5J, INSR, INTS1, INTS3, IPO11, IQSEC1, IQSEC3, IREB2, IRF2BPL, ISG15, ITGA1, ITGA5, ITGA8, ITGA9, ITGAV, ITGB1, ITGB3, ITGB5, ITM2B, ITPKB, ITPR3, ITPRIP, ITPRIPL2, ITSN1, IZUMO1, JAK1, JAM2, JAM3, JCAD, JPH1, JUP, KALRN, KANK3, KAT2A, KAZN, KBTBD11, KBTBD2, KCNC4, KCND2, KCNE3, KCNG1, KCNH7, KCNK6, KCNN2, KCTD12, KCTD15, KCTD2, KCTD20, KDM3A, KDM7A, KDR, KHDRBS3, KIAA0753, KIAA1217, KIAA2012, KIF19, KIF1B, KIF26A, KIF3C, KIFC3, KIT, KLF11, KLF3, KLF7, KLHDC10, KLHDC8B, KLHL20, KLHL23, KLHL3, KLHL5, KLHL9, KMT2C, KPNB1, KRT27, KTN1, LAMA4, LAMB2, LAMC1, LAMP1, LAP3, LAPTM4A, LAPTM4B, LARP1, LARP4B, LATS2, LBX2, LDB2, LDLRAD3, LENG8, LEPROT, LEPROTL1, LGALS8, LGALS9, LGMN, LHFPL2, LIFR, LIMA1, LIMCH1, LIMS2, LINGO1, LIPE, LIX1L, LMNA, LMO2, LNX2, LONP1, LOXL2, LPAR6, LPL, LPP, LRATD1, LRCH1, LRCH3, LRFN3, LRFN4, LRG1, LRMDA, LRP11, LRP4, LRP5, LRP6, LRRC32, LRRC4, LRRC4B, LRRC55, LRRC8A, LRRC8B, LRRC8C, LRRFIP2, LRRK1, LRRN2, LSG1, LSM11, LTBP1, LTBR, LTF, LTK, LUZP1, LY6K, LY96, LYVE1, LZTR1, LZTS2, MACF1, MAF, MAG, MAGI1, MALL, MAMDC4, MAN1A1, MAN1C1, MAN2A1, MANF, MAP1LC3A, MAP3K11, MAP3K13, MAP3K3, MAP3K6, MAP3K7, MAP4K4, MAP4K5, MAPK11, MAPKBP1, MAPRE2, MARCKS, MARCKSL1, MARK1, MARVELD1, MARVELD2, MASP1, MAST3, MAST4, MATN2, MAVS, MCAM, MCFD2, MCM3AP, MDFI, MDK, ME2, ME3, MED1, MED24, MEF2C, MEGF11, MEIS1, MEIS2, MESP2, MEST, METAP1D, MEX3D, MFN2, MFNG, MGAT1, MGAT4B, MGMT, MGST2, MGST3, MIB1, MICAL3, MICALL1, MIDEAS, MIDN, MIER2, MIF, MIGA1, MIMS2, MINDY3, MINDY4, MKLN1, MLKL, MLLT10, MLXIP, MME, MMP14, MMP15, MMRN1, MMRN2, MORF4L1, MPDZ, MPRIP, MRAP, MRC1, MRO, MROH1, MRPL17, MRPL51, MRPS21, MRPS24, MS4A6A, MSANTD2, MSL2, MSX1, MTAP, MTCL1, MTHFD1L, MTLN, MTMR12, MTMR6, MTSS2, MXD4, MXRA7, MYCT1, MYDGF, MYH10, MYL6, MYLK, MYLK2, MYO10, MYO1C, MYO6, MYO7A, MYO9A, MYRIP, MYZAP, N4BP1, NAA38, NAGLU, NAMPT, NAT8, NBL1, NCKAP1, NCKIPSD, NCOA2, NCOA3, NCOA7, NDRG2, NDST1, NDUFA11, NDUFA2, NDUFA3, NDUFB1, NDUFB2, NDUFC2, NDUFS5, NDUFS6, NECAP2, NECTIN2, NEDD1, NEDD4, NES, NEURL1B, NEURL4, NFE2L1, NFIA, NFIB, NFIC, NFKBIZ, NHERF2, NHSL1, NIBAN2, NID1, NINL, NISCH, NLK, NMUR1, NOD1, NOL4L, NOL9, NOS3, NOSTRIN, NOTCH1, NOTCH4, NOVA1, NOVA2, NPAS2, NPAS3, NPC2, NPDC1, NPHP3, NPIPB11, NPIPB5, NPL, NPLOC4, NPR1, NPR3, NPTN, NPY1R, NR2F1, NR2F2, NR2F6, NR5A2, NRAS, NRCAM, NREP, NRG3, NRN1, NRP1, NRP2, NSMCE2, NSUN6, NT5DC3, NT5E, NTN4, NTS, NUAK1, NUCB1, NUDT3, NUMB, NUP50, NUPR1, NUS1, NXN, NXPE3, NYAP1, NYNRIN, OAS2, OAS3, OCLN, ODF2, ODF2L, OIT3, OLFM1, ONECUT3, OR51E1, ORM2, OSBP, OSBPL10, OSMR, OST4, P3H2, P4HA1, P4HA3, P4HB, PABPC4L, PABPN1, PAFAH1B2, PALM, PALMD, PAM, PAN2, PARP14, PARVA, PASK, PBX1, PCDH12, PCDH17, PCDH7, PCDH9, PCDHB13, PCDHB14, PCDHB15, PCDHB16, PCDHGA10, PCDHGA8, PCDHGB6, PCGF2, PCGF3, PCMTD2, PCSK6, PDCD6IP, PDE2A, PDE6G, PDE8A, PDIA3, PDIA4, PDIA5, PDIA6, PDK4, PDLIM1, PDLIM3, PDLIM5, PDLIM7, PEA15, PEAK1, PEAR1, PECAM1, PELI1, PELO, PER3, PET100, PFDN1, PGAP6, PGM2L1, PGM5, PGRMC2, PGS1, PHACTR2, PHC1, PHC2, PHLDA3, PHLDB2, PHPT1, PIAS2, PIEZO1, PIEZO2, PIK3C2A, PIK3C2B, PIK3CA, PIK3R3, PIM3, PIP4K2B, PITPNM3, PIWIL2, PKN2, PLAAT3, PLAT, PLCB1, PLCB3, PLCD4, PLCG1, PLEKHG1, PLEKHM2, PLEKHO1, PLIN2, PLIN5, PLK1, PLK2, PLOD1, PLPP1, PLPP3, PLSCR1, PLTP, PLXDC2, PLXNA2, PLXND1, PML, PMP22, POFUT4, POLE, POLK, POLR2L, POMK, POMP, PON2, POU4F1, POU5F1B, PPARG, PPFIA3, PPFIBP1, PPIA, PPIB, PPIC, PPM1D, PPM1F, PPM1H, PPP1R12C, PPP1R13B, PPP1R14A, PPP1R16B, PPP2CB, PPP6R3, PRAG1, PRCP, PRDM4, PRDX1, PRDX5, PRELID2, PREX2, PRICKLE2, PRKAA2, PRKAR1A, PRKAR1B, PRKCA, PRKCE, PRKD1, PRKD3, PRMT1, PROS1, PRRC2A, PRRT2, PRSS23, PRTFDC1, PRTG, PRUNE2, PRXL2A, PSAP, PSEN2, PSMB4, PTCHD3, PTCHD4, PTGIS, PTK2, PTMS, PTPN12, PTPN14, PTPN23, PTPRB, PTPRG, PTPRN2, PTS, PURB, PVALB, PXDN, PXN, QKI, QPCT, RAB11A, RAB11FIP3, RAB11FIP5, RAB13, RAB21, RAB3C, RAB3GAP2, RAB3IL1, RABEP1, RABL6, RAC1, RAD23B, RAI1, RAI14, RALA, RALGAPA2, RALGAPB, RALGDS, RAMP2, RAMP3, RAPGEF2, RAPGEF4, RAPGEF5, RAPGEFL1, RAPH1, RARB, RARG, RASA4, RASAL2, RASGRP3, RASIP1, RASL10A, RASSF9, RBM4, RBM43, RBM5, RBMS1, RBMS2, RBP1, RBPMS, RBSN, RCBTB2, RCN1, RCN3, RCOR3, RDX, RECK, REEP1, RELN, RERE, RETREG3, REV1, REXO2, RFLNB, RFPL1, RGL1, RGL2, RGMB, RGS12, RGS16, RHOB, RHOBTB1, RHOC, RHOJ, RHOU, RILPL1, RIMKLB, RIN2, RIPOR1, RIPOR3, RIPPLY3, RNASE1, RNF135, RNF144A, RNF145, RNF180, RNF217, RNF41, ROBO1, ROBO4, ROCK2, ROGDI, ROMO1, RPH3AL, RPL36, RPN1, RPP25, RPS27L, RPS6KA2, RRBP1, RREB1, RRP36, RSAD2, RTF1, RTL6, RUFY2, RUMY1, RUNX1T1, RXRA, RYBP, RYK, S100A10, S100A13, S100A16, S1PR1, SAMD12, SAMD14, SAMD8, SAR1B, SASH1, SAV1, SC5D, SCAMP1, SCAMP5, SCAND1, SCARB1, SCARB2, SCARF1, SCD, SCGB3A1, SCN1B, SCN9A, SDC3, SDCBP, SEC14L1, SEC16A, SEC16B, SEC23A, SEC24A, SEC24B, SEC24D, SEC31A, SEC61G, SEC62, SEC63, SEH1L, SELENOH, SELENON, SELENOP, SELENOW, SEMA3F, SEMA6A, SEMA6B, SEMA6C, SERF2, SERINC3, SERINC5, SERPINB6, SERPING1, SERPINH1, SETD5, SETD7, SFPQ, SFXN5, SGCB, SGCE, SGK1, SGO2, SGSH, SH2D3C, SH3BGRL2, SH3BP2, SH3BP4, SH3BP5, SH3D19, SH3GL1, SH3GLB1, SH3PXD2A, SH3TC1, SHANK3, SHC1, SHC2, SHE, SIAE, SIGLEC11, SIGLEC15, SIGLEC7, SIRPA, SKAP2, SKI, SKIC3, SLC10A6, SLC12A4, SLC12A6, SLC12A7, SLC16A10, SLC16A5, SLC17A5, SLC17A7, SLC18A2, SLC18B1, SLC20A1, SLC23A2, SLC25A24, SLC25A30, SLC25A36, SLC25A37, SLC27A3, SLC27A4, SLC2A10, SLC2A8, SLC38A2, SLC38A7, SLC39A7, SLC40A1, SLC43A2, SLC44A1, SLC44A2, SLC61A1, SLC66A1, SLC7A1, SLC7A8, SLC8A1, SLC9A1, SLC9A9, SLIRP, SLK, SMAD5, SMAD6, SMAD7, SMAD9, SMG7, SMTN, SMURF2, SMYD2, SMYD3, SNAI2, SNAPC1, SNCG, SNRK, SNRPF, SNRPG, SNTB1, SNTB2, SNX13, SNX21, SNX25, SNX3, SNX30, SNX5, SNX6, SNX8, SOCS2, SOCS3, SORBS1, SORBS3, SOS2, SOX12, SOX17, SOX18, SOX4, SOX7, SP1, SPAAR, SPAG5, SPAG9, SPARC, SPATA18, SPATS2, SPCS3, SPG11, SPNS2, SPPL3, SPRED2, SPRY4, SPTAN1, SPTBN1, SPTLC2, SRCAP, SRD5A3, SREK1IP1, SRGAP1, SRGAP2, SRGAP2B, SRGAP2C, SSBP3, SSH1, ST13, ST3GAL4, ST3GAL6, ST6GAL1, ST6GALNAC3, STAB1, STAB2, STAG1, STAM, STAM2, STARD9, STAT3, STOM, STON2, STOX2, STRN4, STX3, STX6, STXBP1, SUMO3, SWT1, SYDE1, SYNGAP1, SYNJ1, SYPL1, SYT15, SYT17, TAC1, TAF11, TAF1C, TAL1, TAMALIN, TANC1, TAOK1, TAOK2, TARS1, TAS2R4, TBC1D13, TBC1D15, TBC1D16, TBC1D9, TBCA, TBKBP1, TBX2, TBXA2R, TCF12, TCF3, TCF4, TCF7L1, TCF7L2, TCFL5, TCIM, TCN2, TEAD1, TEAD2, TECTA, TEK, TEX2, TFCP2L1, TFF3, TFPI, TFPI2, TFPT, TGFBR2, TGFBR3, TGFBRAP1, TGM2, TGOLN2, THAP9, THBS1, THEM6, THY1, TIAM1, TIE1, TIMM13, TIMM8B, TIMP2, TIMP3, TIMP4, TINAGL1, TIPE1, TJP1, TLE2, TLE3, TLN1, TLNRD1, TLR4, TM2D2, TM4SF1, TM4SF18, TM9SF2, TM9SF3, TMBIM6, TMCC1, TMCC3, TMCO6, TMED10, TMED3, TMEM106C, TMEM115, TMEM121B, TMEM123, TMEM127, TMEM130, TMEM165, TMEM184B, TMEM204, TMEM214, TMEM219, TMEM233, TMEM245, TMEM255B, TMEM258, TMEM26, TMEM268, TMEM37, TMEM44, TMEM50B, TMEM63B, TMEM87A, TMEM87B, TMEM94, TMOD3, TMTC3, TMTC4, TMX3, TNFAIP1, TNFRSF10C, TNFRSF10D, TNFRSF1A, TNKS, TNPO1, TNPO2, TNS1, TNS2, TNS3, TOM1L2, TOR1AIP2, TOX2, TP53I11, TP53INP1, TP53INP2, TPBGL, TPD52L2, TPGS2, TPM4, TPP1, TPP2, TPRG1L, TPT1, TRA2B, TRAM2, TRAPPC3L, TRAPPC5, TRIB2, TRIL, TRIM27, TRIM45, TRIM72, TRIOBP, TRMT112, TRUB1, TSC22D1, TSGA13, TSKU, TSLIG3A, TSN, TSPAN10, TSPAN11, TSPAN14, TSPAN15, TSPAN17, TSPAN18, TSPAN3, TSPAN4, TSPAN9, TSPYL1, TTC17, TTC21B, TTC28, TTC3, TTL, TTLL5, TUBB, TUBB6, TUG1, TWF1, TWSG1, TXLNA, TXNDC17, TXNRD3, TYMS, TYRO3, UACA, UAP1L1, UBA7, UBAP2, UBE2M, UBE2Z, UBR4, UBTD2, UGCG, UGGT1, UNC119B, UPP1, UQCC2, UQCC5, UQCR11, UQCRQ, URI1, USP13, USP18, USP21, USP22, USP31, USP42, USP7, UTP20, UTRN, VAMP5, VANGL1, VASH1, VAT1, VAV3, VCAM1, VCL, VCP, VEZT, VKORC1, VKORC1L1, VMO1, VPS13A, VPS13D, VPS8, VWF, WAC, WARS1, WASF1, WASHC4, WASHC5, WASL, WDFY2, WDFY3, WDR26, WDR37, WDR83OS, WDTC1, WFS1, WIPI1, WLS, WNT2, WSB1, WSCD1, WTIP, WWC2, WWP1, WWTR1, XAF1, XPNPEP1, XPO7, XPOT, XRRA1, XXYLT1, YES1, YIPF3, YWHAE, ZBED3, ZBTB37, ZBTB46, ZBTB8A, ZCCHC14, ZCCHC2, ZCCHC24, ZDHHC21, ZDHHC3, ZDHHC8, ZEB1, ZFHX3, ZFP2, ZFP30, ZFP36L1, ZFP69B, ZFTA, ZFYVE1, ZFYVE16, ZHX1, ZKSCAN5, ZKSCAN8, ZMAT3, ZMYM4, ZMYND11, ZMYND15, ZNF117, ZNF12, ZNF135, ZNF160, ZNF207, ZNF229, ZNF273, ZNF280D, ZNF304, ZNF334, ZNF347, ZNF35, ZNF362, ZNF366, ZNF382, ZNF395, ZNF431, ZNF445, ZNF451, ZNF462, ZNF471, ZNF500, ZNF503, ZNF518A, ZNF521, ZNF570, ZNF608, ZNF614, ZNF652, ZNF665, ZNF676, ZNF680, ZNF687, ZNF697, ZNF704, ZNF736, ZNF765, ZNF768, ZNF77, ZNF770, ZNF772, ZNF785, ZNF792, ZNF8, ZNF813, ZNF850, ZNF91, ZSWIM6, ZYG11B, ZZEF1
